Paper: PMC10588107 (part 4 of 6)
Gene lists read by software from the paper's tables and supplementary files (Rummagene). Names were converted to human gene symbols, whatever the organism studied; row order is not kept.

Column: 12915_2023_1728_MOESM1_ESM.xlsx-TableS1-Unnamed_47
Genes (134): FLNA, SLCO4A1, TCP1, EGFL6, PI3, WFDC2, LPL, ATP1B1, CSRP2, MYLK, MYL9, HIGD1A, CLEC14A, AKAP12, EDEM1, GOLIM4, TRPA1, LRP4, CXCL2, SLC6A1, CCR4, SPON2, ABCC9, BSG, NAAA, RSPH1, USP54, NCAM1, GALNTL6, IL1R2, UPK3A, WNK1, EIF3L, DMRT1, UXT, ITGB2, AHR, METAP2, DDC, PRPH, PRKCA, TMEM106A, PCSK6, JAML, HTRA1, PXDC1, PLEKHA5, EMB, CYP2A6, ATP6V0C, ACE, PTAFR, KRT8, DBX1, FCER1G, MCM6, ADGRF5, TP53TG3, DPP4, IAPP, CLDN9, ITGAM, SATB1, TMEM47, HMGB3, POU4F1, ESRRG, TTLL8, MDH1, GABRP, GGT1, CALD1, ROCK1, GATA4, REEP5, SPINK1, DKKL1, CTSS, SEMA7A, KCNK1, KIF13A, VSTM2L, MGST1, DDX5, RNASE4, IL5, SERPINA1, CHGB, FCHSD2, GAPDH, HEMGN, KDR, SLC12A3, TNFRSF11A, TBX20, ICAM1, GPR161, PTGR3, LCN2, KIF1B, PLA2G7, HIPK1, GLS, DMBT1, TPM2, DHCR7, CLDN5, KRT18, SCGN, MCCC2, FCMR, TNNI2, FOXO1, TMEM163, FTH1, EFHD2, CLEC1B, S100A10, EMCN, CTTNBP2, ROBO4, DNAH10, CYC1, FIS1, GIT2, ZDHHC2, CA2, FBXO9, GCC1, CBLB, PLAU, POU2AF1, TCF7L1, TBX21

Column: 12915_2023_1728_MOESM1_ESM.xlsx-TableS1-Unnamed_48
Genes (127): LRG1, VWA3A, PKHD1L1, PTPRCAP, RGS18, S100A8, HMGB2, TOX3, S100A16, HEXA, PPP2R5B, SLC8A1, CYP2A7, ALCAM, PLPP3, CLEC1B, HEXB, MAN1C1, ITGAM, DAPK1, CCR5, FLT3, ITGB3, TBXA2R, CYCS, POU4F2, BANK1, COL12A1, VTN, CPLX1, CLEC14A, HSP90AA1, DTX4, PODXL, ATP6V1D, H2AX, KLHL28, NCAN, SEC11C, GPA33, GPRC5A, GATA6, CTXN2, DNAJC14, ID3, RGS13, SDC1, TMEM200A, RSPH4A, SMIM3, PITX2, FRZB, LRRN1, LUM, SH3BGRL, TNC, SYCN, EPAS1, CLEC4G, PTPRC, MYL2, VEGFA, TNFRSF13C, TNNC1, IGFBP7, PRRT2, TFEB, BAALC, DRGX, MMP2, EPN2, ALDH1A1, KRT18, NOP10, FCRL1, HCK, DLL3, TXK, ANKRD16, DLK1, PLP2, MYLK4, MYLK, KRT19, FTH1, PRKG1, DCDC2, FSTL3, GSTA2, ACTA2, GNAS, MCTP2, IL6R, HABP2, LAMP1, MPZ, ETFB, PKP1, TMEM51, ITGB2, HSPB1, YAP1, DOCK4, FUT4, GLYAT, EPB41L4A, MCM7, DMRTB1, EIF1AY, DTD1, SLC14A2, CD24, LCN2, BTLA, SLITRK2, FCMR, GK, CYP27A1, GABBR1, WFDC2, EDEM2, CXCL2, FCER1A, GATA2, ITGAX, KRTCAP2, DHRS7

Column: 12915_2023_1728_MOESM1_ESM.xlsx-TableS1-Unnamed_49
Genes (128): KRT19, RUVBL1, FCRL1, PKP3, QPCT, PECAM1, FABP3, DOK7, AQP2, NAV1, NES, FCRL2, CHD6, HSPG2, IDH1, COL12A1, TNFAIP8, SCARA5, LGALS9, TCTN2, MYL11, MYLK4, PVALB, BEAN1, GUCA2A, WNT5A, CRYL1, CLEC1B, S100A8, CKMT1A, NIBAN3, BHLHE41, BTC, CLEC4D, FTL, CPNE5, KRT7, ESPN, AMN, CYP2B6, MEAF6, HOPX, ZBBX, CLDN15, HNRNPA3, GLIS3, GPX1, HSPB8, NPM1, CD180, TXNIP, PLXNB1, RGS2, MRPS6, RET, EPHB4, SELENBP1, KCNAB1, IFT22, UGCG, NEXN, HMGCR, CRIP1, VWA5B2, COL1A2, KRT8, CLIC4, LIFR, EDEM1, ELOVL5, GBA2, CSRP3, FLI1, PYCARD, CLEC4G, POU6F2, ATP6V1H, LAMA4, FCGR2A, GRAMD2A, CYP27A1, MMP16, SEZ6L2, LILRA2, DYNLL1, SMARCD3, EVI2A, XYLB, DLX1, LTF, ID3, DNAAF1, DOK5, KIT, DES, SOX2, TNFRSF13B, ALDH1A1, LDB2, MFAP2, GPM6A, LILRA1, LGALS3, DNAJC15, GGT1, PTGS2, MAP4K1, CXCL1, RASD1, MPC1, BTBD9, USP6NL, ZBTB7C, TMEM150A, SPARC, ZIC1, H2AX, FCGBP, LRG1, SEMA4D, S100A9, DCLK2, GAPDH, RAB13, TMEM97, ITGAX, NR1D1, SELP

Column: 12915_2023_1728_MOESM1_ESM.xlsx-TableS1-Unnamed_50
Genes (121): LYZ, NF2, DNAH6, FCRL2, PCNA, NR2F6, MYT1, CACNA2D2, FABP9, CKMT1B, SNCG, COL3A1, KASH5, KLKB1, HBEGF, GNAO1, FCRLA, RD3L, BEX1, SIGLEC8, RASGEF1B, MRFAP1, TASOR, CLEC6A, SLC5A12, INHA, GRAMD2A, ESAM, TENT5C, AVPR2, STX2, SH2D7, TNFAIP1, SDC1, ANKRD1, LTB, CAV1, LILRB1, FGFBP2, SHANK2, CLIC4, LSR, MT1X, YBX3, EMP2, HNF1B, DPEP1, OLFML3, LTF, RAC2, IER2, EEF1A1, KRT18, FGFBP1, COL1A2, FA2H, FCGR2B, MCM3AP, NR1D1, ANXA2, HPS1, VPS37B, MEST, VCAN, SFTPA2, TINAGL1, SPSB1, PLEC, CLN6, MFAP5, GPSM1, VSNL1, SELE, RARRES2, ESR2, KRT8, MAGED1, GPA33, TCIM, IKZF3, PRKCA, CLEC4G, AKR1B10, SAXO2, DENR, ECH1, ILDR2, CD1D, NEUROD1, GPR183, SPC25, UTRN, CRH, RLBP1, VPREB3, CXCR5, RAB38, MSX1, ITM2B, NEXN, HAAO, ACTN2, RGMB, CRHBP, IGFBP7, GPX3, CYP2C19, LAD1, GDNF, HYAL2, SERPINF1, DPY19L1, CXCR3, RUNX1, EPHX3, ACTA2, HMBS, LILRA5, NRP2, DLX2, IFT43

Column: 12915_2023_1728_MOESM1_ESM.xlsx-TableS1-Unnamed_51
Genes (118): UBR4, CLEC7A, DDN, CRHBP, RASSF4, XCL1, MGST1, CAPZA3, MT3, PTPRB, EVA1C, HSD17B14, ID1, FCRLA, RBPMS, DLX5, GREM1, DHCR7, NR2F6, ALCAM, A2M, P2RY10, SYNPR, GRIA4, REL, SH3BGRL, CAV2, GPX4, FCER2, NEUROG1, TMEM50B, SLC2A1, ADGRG3, ELOVL5, IFT46, LRP2, RASL11A, FILIP1L, LCK, EEF1G, MUC4, LAMA3, MRPL14, HIRIP3, WFDC1, KASH5, FNDC3B, SELP, LYST, TPST2, GUCA2A, CYP2C8, AKR1C1, CD200R1, IPO11, PNMA8A, KRTCAP2, ENO3, MANF, REM1, CLIC4, SFTPD, THBS1, JAML, BEX4, IQGAP2, INHA, CRHR1, FOLR2, MAB21L4, LILRA6, COL6A3, RGS3, DYNLL2, LAPTM4A, MEF2C, PCOLCE2, FKBP11, HAUS8, TRAPPC9, NAV1, GPR34, ARF6, FABP7, ECHS1, NF2, SST, CLPS, SNTN, FCER1G, SHISA8, NR1I4, ASB2, HNF4A, WNT5B, ISYNA1, NUSAP1, CCR7, COL3A1, TAS1R3, GAP43, PHB2, HPGDS, GPR160, FDX1, PTPRS, EMP3, HFE, METTL9, LILRB2, CCN2, NOTCH3, RARRES1, GNAS, HTATSF1, DPP4, ETS1, SLC43A3

Column: 12915_2023_1728_MOESM1_ESM.xlsx-TableS1-Unnamed_52
Genes (117): HSPA1A, SPA17, LCN2, UGP2, ITGA4, IFT52, TNFRSF13C, NOTCH3, ASPA, RUNX1, KAZALD1, WIF1, LGR5, IL3RA, DHX9, DPYSL3, TRPV6, HLA-DRA, HGF, POU2AF1, CD81, HTR1F, NANOG, CLTA, CCR2, LY75, FLNA, MCFD2, LILRB2, COL6A3, PDGFRA, ID2, CPM, CTHRC1, RND1, F11R, GSTA2, LRRFIP1, DYNLT1, ITGA3, UCP2, MFAP3L, LYZ, CARM1, MFN1, GUSB, TAGLN, PIEZO1, HES1, FCGR1A, NEUROG2, SLC39A14, FLI1, CYP2C9, BGN, IVNS1ABP, SLC12A5, GRID2, CCN2, CXCL1, FAU, RERGL, GCLM, HBEGF, EFCAB10, AOAH, ENPP1, NDRG1, RBPMS2, CDKL1, ETFB, S100A14, DRG2, FCER1G, ABCD3, IL4R, CRHBP, LAMA2, LY6E, RBP7, NOVA1, UGDH, TLR2, MRPL17, FTL, EPHX4, EGR1, ELOVL5, MMP14, HMMR, RIPK4, TNNI1, GSN, PTPRC, AKR1C2, KCTD10, STC1, SOX9, ABCC5, IGF2, MARCO, NCAM1, GPRC5A, GPC6, FPR3, FUT9, CRTAM, FKBP11, LYST, SCN3A, ACSBG1, LY6S, DGKB, VRK1, MEX3B, XCL2, DENND2B

Column: 12915_2023_1728_MOESM1_ESM.xlsx-TableS1-Unnamed_53
Genes (121): CSF1R, IFNAR1, IFT57, GYG1, GSTM1, JUN, S100A14, CHPT1, LILRB4, ACHE, LHFPL6, MMP2, CYP1B1, MMP13, MEF2C, ERICH1, TFRC, XCL1, GUCY1A1, MRPL20, GABRP, MAT2A, LRG1, LIN28A, CXCL1, FSCN1, TTN, HPGD, MMP11, EID3, CD55, SPIB, DIABLO, NGEF, KCTD14, NOX4, NKX6-1, KIF21B, NCOR2, NPC2, VDAC3, CTHRC1, AKR7A3, SIRPA, SERINC2, RNF152, DISP2, FABP3, RORB, GLRX5, ACTA2, TAMALIN, GRIK1, IGF1, MGAT5, SCGB1A1, SCN7A, GPT2, VEGFA, EMP1, FCHSD2, COL3A1, RSPO1, PI16, ATP7A, UNC5B, MFSD2A, FGD5, DES, NXPH1, MITD1, SOD3, TIMP1, DUS3L, FDPS, CAP1, EGFR, ACOT7, TNFRSF17, CLCN5, CD93, CNKSR3, ICAM1, CCN2, HIRIP3, HINT1, ERICH5, EMP3, HSPA1A, LYZ, SLC13A1, FXYD1, CXCL14, FCGR1A, FAIM2, PRDX2, RYR1, IL6R, NDUFA1, SLC1A6, FLI1, ITGB5, MMP8, MYC, SPAG17, IL4R, CRELD2, CD44, KCNN4, YBEY, CLSPN, ITGAM, SELL, H1-3, TRPM7, HAND1, CYP2D6, LY6D, SMAD4, BMP7, GSTT2

Column: 12915_2023_1728_MOESM1_ESM.xlsx-TableS1-Unnamed_54
Genes (117): SLC22A15, GUCA2B, FABP5, DLG4, SCGB1A1, NRP2, RANBP1, KANK1, AK8, CA7, GSTM2, GAPDH, ABCC2, SLC10A4, EPYC, FERMT1, CYP2E1, FCMR, NLRP9, NTNG1, H2AC6, WIPI2, ANXA1, RTN2, ENG, HPGDS, CTSK, ADGRF5, GRIN1, SELP, DCAF7, EPHX1, CLNK, SBSN, HMGN1, MRPL13, NRK, SNX10, ITGB4, VSX2, IFI16, MNDA, CD3G, NDUFA11, TMEM245, MMP8, TPM2, NOX4, MYCT1, CRYAB, SLC16A3, NOS3, KEL, DMRTB1, CNPY2, BICD2, ESF1, ITGAE, NARS2, THY1, FXYD2, GPR183, ACTC1, ID2, LDHB, ITIH5, FCGR1A, MMRN2, MMP9, INPP5D, GFI1, LARS2, FCGR3A, ELOF1, CSPG4, CCR3, MLPH, F11R, DRC9, ATP13A2, GPER1, HCN1, GUCY1A1, LIN28A, SPAG6, CD14, FAM3C, DLL4, MRC1, MGLL, CYP1B1, CSTB, LIPA, XCL2, RNPC3, HMMR, CXCL1, BMPR1A, MRPL21, EOMES, DES, LTF, HSPD1, GRIN3A, FKBP1A, PCDH11X, ST3GAL1, UMOD, TNNC1, S100A8, ALB, CD160, DERL3, RNASE4, ADAM12, EGR4, EMB

Column: 12915_2023_1728_MOESM1_ESM.xlsx-TableS1-Unnamed_55
Genes (114): F2R, FABP9, CYP1B1, PDE7B, EVA1A, LAMA3, CX3CR1, MMP9, FGFBP3, ANGPTL2, COG1, DLL4, MYL11, IKZF1, DLGAP1, PBX1, NDUFV3, SIGLEC7, SULF1, EPHX2, COLEC11, FCGR3B, NOSTRIN, MCAM, JUP, FCGR3A, INS, PKHD1, BTBD17, LRRC25, AMY2A, ROM1, RHD, HDAC9, SLC24A2, GUCY1B1, CDHR5, KLHDC8A, FABP7, DNASE1L3, KCNJ16, PRKCQ, FCRLA, TAFA4, MRPL42, S1PR1, KLRG1, SLC25A37, VCL, MPZL3, ITM2C, SCAPER, NCKAP5, NANOG, STK33, IRAG1, CD3D, HIF1A, ERRFI1, ENPP4, SLC18A3, LMO4, SEMA4A, CABIN1, NRP2, GRIN2B, COX6A1, CEACAM6, NODAL, BARHL2, KIR2DL3, KIT, SPEG, HSD17B10, CTSD, OBSCN, IL12RB1, ZBED4, LGALS7, DDN, DNAJC25, FAM162A, GSN, FLI1, CD48, FAM229A, IL1R1, P2RX7, THNSL2, SMARCA5, HAO2, LHCGR, MPO, MGST1, ALCAM, TRPM5, ITPK1, IFITM1, CSF2RB, TLR2, GAS6, ICAM1, GSTA4, TARBP2, GRIP1, IQCK, GSTA3, SFN, FAP, S100A10, P4HB, ZNF205, FAM43B, MRPL34

Column: 12915_2023_1728_MOESM1_ESM.xlsx-TableS1-Unnamed_56
Genes (110): ME1, NPC2, PHLDA1, LAMB2, FAM180A, VEGFA, COX6B1, THBD, SGPP1, RBM24, IFI30, FXYD6, SLC5A7, SHD, CYP3A4, DPP4, KLF1, LGMN, IL6R, INF2, FLT1, TSPAN6, INCENP, SPHK1, HINT1, KIFAP3, CYSTM1, LST1, KCNMA1, TPD52, FKBP11, NRBP2, AQP1, TFRC, HES5, DLL4, S100A16, LRRC47, CD19, F5, CDC42EP4, PALMD, NID2, PHF1, HMGB3, ACVRL1, RETNLB, FCRL3, SAG, NID1, MRPL51, ANG, CXCL1, ZNF528, GATA4, GNG3, IFI16, FN1, STMND1, SOST, IL17RA, MAP3K7CL, RALGPS2, ENPP7, HOPX, SLC24A3, MSI1, ZWINT, FCGR3B, HOMER1, IDH2, CALB2, CACHD1, DPF2, OGN, FHL2, LPL, LYST, DNER, FASLG, COLEC12, FAM229B, MRC1, LACC1, LDB2, GUCY1B1, GRM1, FANCA, HINT2, PDE3A, MSR1, CAVIN1, CEACAM20, CYB5A, PAPPA2, MPO, SLC16A2, KIF9, HLA-DQA1, RTL5, IBSP, MCRIP2, RALA, OBSCN, RPL7A, MYO6, DEPTOR, SLC9A8, NF2, DNASE1L3

Column: 12915_2023_1728_MOESM1_ESM.xlsx-TableS1-Unnamed_57
Genes (109): SRSF4, G0S2, SLC1A3, FAM216A, RETNLB, IFITM3, FN1, CXCL16, FLI1, LAIR1, DPP4, ADAM12, SLC32A1, PLN, NUCB2, GJA1, ITGBL1, IFI30, LRRTM3, SCARA5, MYF6, HLA-A, OGN, AQP8, SEBOX, GPX1, DCBLD2, KL, MAGED1, OTUD1, ITGA1, DSP, MYLK, IRF8, DNASE1L3, PXDC1, CACNA1E, VAV1, SPP1, LRRC10B, FAM24B, LIMS3, IL1R1, NDUFA12, FIBIN, IL33, NGFR, CYP3A7, KIT, OSM, MAD2L1BP, SNRPD3, DAO, NUP133, GRM7, SIX6, SLC7A14, JAZF1, HS3ST4, MED10, TCTN1, FAM229A, FLT4, HTR1D, CA2, LYAR, MAFA, HMGN1, P4HB, LOX, FXYD1, HSD17B1, APOE, DHRS3, DOCK5, PID1, ETNK2, SLAMF8, SLC1A6, MYOF, FGF5, ECE1, LCN2, SIRT7, PTMS, GALNT6, EDARADD, ZNF747, CPNE8, LYZ, PAQR5, NAXD, CEACAM7, TLR2, WT1, ESM1, HLA-DQA1, POU6F2, MAP3K20, PDIA3, PRXL2A, FCHSD2, TREM2, DNM3, COX7A2, PBX3, AQP4, HLA-DRA, RTL5

Column: 12915_2023_1728_MOESM1_ESM.xlsx-TableS1-Unnamed_58
Genes (112): FDPS, IAH1, HLA-DMB, HMGA1, PROK2, TEKT4, CPT2, JUN, ITGAM, TRPV2, VWA1, CYP2E1, FARSB, NFATC3, IRAG1, MAFB, GNAS, SPRR1A, NIM1K, PLLP, SLC17A6, SMPX, LYVE1, TWSG1, CLTRN, HLA-DMA, APP, HTRA2, IL10RB, ECE1, LMX1B, FABP1, POLD4, OTUD1, GARIN5A, SYNPR, CYP7A1, APC, MGARP, DUSP7, DTD1, RADIL, HLA-DRA, ECSCR, GAP43, DPP4, SLC25A28, EDNRB, GAPDH, HSD17B3, CCM2, TAFAZZIN, G0S2, SNX21, MAP2K6, FKBP10, ITGA2, TAS1R3, MYLK, CPSF4L, GYPA, AZGP1, CACNA2D1, CALML4, CD2, NUP37, FXYD5, INCENP, NCOA4, FKBP11, GAL, CD7, KPNA6, PDIA6, CA4, L1CAM, DISP2, IL1B, FAM78B, CHGB, NCAM1, INSR, PLTP, AGTR1, CREB5, PCP4L1, ITGBL1, LAT2, ADGRG1, OIT3, EGFR, MAGED2, HS6ST3, B3GAT1, LRRC23, IGF1, NCF1, NUPR1, NDUFA7, NDUFB2, SERPINF1, PCOLCE, PDGFRA, MRAP2, TNNI1, CXCR3, SNRPE, PIM2, CXCL2, STRIP2, MME, TAFA4

Column: 12915_2023_1728_MOESM1_ESM.xlsx-TableS1-Unnamed_59
Genes (108): FABP2, GSN, WT1, SLC25A46, JUNB, DLGAP1, FABP7, NCAM1, FKBP9, NIN, CXCR6, GAL, MNDA, ECE1, MALL, PPFIBP1, PROKR2, CACNA2D2, FDXR, SPRR1B, GAP43, HLA-DMB, GNG5, SLC43A3, CYC1, CYBB, BCAT1, NCF1, ANKRD1, IL12B, GNL3, SCIN, BTLA, ECSCR, FOXP3, ELK3, MMP8, IGFBPL1, FILIP1L, NPY, MAFB, LTBP1, SLC29A4, HMGA1, GDA, ITGA4, SCEL, TYROBP, LOXL2, AQP5, PDGFRB, STXBP5, PTPRC, PPARA, MARCKS, NKX6-1, FAM3D, HSPBAP1, EDNRB, POLR2F, MYH11, ENO3, PITPNM2, LRRC34, PCDH12, MTSS1, EGFLAM, HLA-DPA1, PAN3, THNSL2, LILRA5, FBXO40, PDLIM1, ITGB5, STX11, HSP90AA1, GZMA, HTR2C, CATIP, DEFB1, GPRC6A, SNX3, CIB2, ITGA1, SYT2, JUN, PAN2, PCP4L1, MAPRE1, STX3, CKB, ITGA2, HVCN1, CYP4B1, LAMA5, PECAM1, PLPP3, GJB1, NDUFB3, MGST1, NPC2, FCER2, CRIP1, DUSP26, HES5, PDE4DIP, ELF5, TMEM231

Column: 12915_2023_1728_MOESM1_ESM.xlsx-TableS1-Unnamed_60
Genes (107): MATN2, PAPSS1, TCIM, S1PR3, MXRA7, FMN1, HSP90AB1, PIK3C2A, MMP9, ALPL, SLC39A12, PPARD, NRBP1, P4HB, PLP2, MGST1, SYNE1, PIEZO2, OLFML1, JUN, PFAS, MBOAT1, DLX1, GPR132, ISG15, MIF, GPX3, ICOS, ITGA2, PDE4DIP, LAPTM5, CD24, CD22, LRRC49, FOXQ1, TTN, TMEM14A, FKBP5, ECSCR, FMOD, PBXIP1, ARC, PROS1, GDF10, TH, ITGA5, FAH, FHL5, PGLYRP1, GJC2, IFIT3, DYNC1I1, CNR1, PPP2R2B, EDNRB, FTMT, IL1RAPL2, GATA2, INPP4A, KHK, NDRG1, HOPX, TNFRSF17, UCKL1, FLT3, HVCN1, NLRP3, FLNC, MARCKSL1, DAB2, C4B, UGDH, PPIB, EIF1AD, LPAR6, TAC1, FKBP4, IFITM3, CYP27A1, DSTN, SCNN1A, HLA-DPA1, SRSF7, MS4A4A, NRN1, CACNG5, GSTM1, SPRR2A, SMIM18, PRDX2, PLA2G4F, NDUFB4, LTBP1, POSTN, PDGFD, LRRC36, HLA-DQB1, EGFL7, GDA, CFAP65, THRA, MTTP, EID2, GNGT2, MBOAT2, WDR54, ETS1

Column: 12915_2023_1728_MOESM1_ESM.xlsx-TableS1-Unnamed_61
Genes (109): IP6K1, ITGB1, FN1, LDHB, EHD3, TPBG, CLDN23, THBD, ATP11A, TSHZ1, TNFRSF11A, GPD1, CNRIP1, ME1, SLC6A11, PCMTD1, MS4A6A, POU5F1, PCSK1, PLCG2, PLN, NES, NTRK1, PPWD1, FSCN2, ITGAX, ACTA2, CCN4, EDN1, OSBPL6, IGFBP6, EDNRB, DLX2, PROK2, OAS3, CA12, IL6ST, HLA-DPB1, FKBP5, KAZN, NECAB1, GJC3, MMRN1, NFIL3, LY86, INPP4B, SNCG, PAPSS2, NLRP3, TLX2, PDGFD, NDUFB6, SCNN1B, DKK3, CYTH4, PODXL, UNC93B1, MCOLN3, HLA-DQA1, G0S2, TP63, ATOX1, FSTL1, HVCN1, TLR3, ITGA4, ODAD1, FAM110C, FYB1, GYG1, OTUD5, FOLR1, FKBP6, GCHFR, RRAD, HSPB1, PTPRE, ENTPD5, MYL12A, IFIT3, ITGAL, G6PC1, LRRC45, MYL4, EIF2S2, TAL1, PDLIM3, FMNL1, S1PR2, LUC7L2, DZANK1, KLF2, POSTN, TFAP2A, ID4, CCR6, PRDX5, ZMYND10, LCP1, MPO, ERN1, LRP4, PKLR, EGFL7, CD244, GNGT2, CAMK1G, GSTM2, GFAP

Column: 12915_2023_1728_MOESM1_ESM.xlsx-TableS1-Unnamed_62
Genes (96): IGFBP7, OAS3, KCNQ2, DACT1, HLA-DQA1, NOTCH1, RASL12, QPCT, TNFRSF11B, MARCKS, MAFB, IFI44, LAIR1, MDH1, HLA-DRA, MMRN2, LGALS3, SCNN1G, OLIG1, CBS, S1PR4, NPL, PRNP, EPB41L4B, NDUFB9, NMRK1, PLN, PRDX6, DAAM2, GIMAP1, FMO3, FUT8, PNPO, OSM, EIF4ENIF1, HMGCS2, SLC7A10, DAB2, MLLT11, FXYD2, CCDC180, NRN1, EGFL7, LRRC46, ELAVL3, ID2, FRAT1, NID1, PER3, EFHD1, TGFBR1, SNX16, MS4A7, EHD3, ELK3, PARP3, TYMP, GJA1, FTH1, HSPE1, CAPN5, ITGA5, SALL3, BCAM, FSTL1, FBP1, TM4SF4, DOCK1, CNDP2, RASGEF1B, TFR2, CD24, GPNMB, TAGLN, GPD1, ITGB4, ITGA6, GNLY, MED10, FSTL3, TRNP1, PALLD, LRP5, GPR17, ITGAE, PPIC, PRDM14, ITGAX, ZMYND12, DLX5, KCNC2, FYB1, TFRC, ITGA8, PTPRB, GALNTL5

Column: 12915_2023_1728_MOESM1_ESM.xlsx-TableS1-Unnamed_63
Genes (101): SLC22A13, NTPCR, BMI1, MYL3, KALRN, POLR2L, ECE1, KCNT2, GPNMB, GAPDHS, EPPK1, PRUNE2, PECAM1, PDCD1LG2, MAGI2, MAGED1, SRRM3, EML5, POLB, KCNH7, NT5C3A, FXYD1, MRC1, MYCT1, ITGAL, LDHB, INHA, TCP1, ITPR2, GPR37, SUB1, RAP1GAP, CBLB, RARRES2, DNM3, S1PR5, PDIA6, EIF4G1, HCFC1R1, CAVIN2, DNAJC6, RASL12, OSM, FCRLA, LRWD1, SLC11A1, ZNF428, PDGFA, PCP4L1, ELK3, NID2, FTH1, FBXO2, EMCN, MIOX, ITM2B, FRAT2, CELSR2, MXD1, RBPMS2, HSD11B2, HLA-DQA2, IFITM1, RAMP2, GAB1, ENPP1, GIMAP4, LAPTM5, H2AZ1, DUOX2, RGS16, HMGA1, MSR1, GJB6, TGM1, EHD3, FOXM1, ITGAX, GATA3, TBX2, ACTC1, MGST1, LSP1, IL2RG, GADD45B, GKAP1, SCGN, PRLR, NDUFC1, TFRC, VSTM2B, EGF, CD34, CNKSR1, RBM38, RASGRP3, BEX4, SLIT1, TOX, PCBP2, IFIT1

Column: 12915_2023_1728_MOESM1_ESM.xlsx-TableS1-Unnamed_64
Genes (94): RELN, GPR132, KHK, GJB1, TRIM29, SLC22A7, COX7A1, MAPRE3, HVCN1, CD27, MYBPHL, GALK2, FTH1, MAPT, MIF, SIRT1, KDR, PCLAF, CD59, LCP2, EMP1, ESRRB, MMP13, SNPH, DMD, KCNAB1, GCNA, EPO, TSHZ1, MKNK1, GPR37L1, H2AZ1, MYLK, EMB, POU5F1, TMEM14C, ECE2, DNM3, PECAM1, NOG, KCNIP1, CBX4, ITGB4, PRR16, GSTM1, NECTIN2, PDLIM1, HLA-DQB1, EMCN, ITGAX, AIF1, DUSP5, JAK2, RASGRP3, RLBP1, FXYD1, EDEM2, TRPV5, PGAP2, PILRA, STOML1, INHBB, EDIL3, TLR2, ELK3, BMI1, SLC15A3, NHP2, GIMAP5, VSX2, PSORS1C2, PPM1A, GATA4, GADD45G, NCF2, RHAG, FRMD5, ITGB2, HSPB1, KIF1A, IVL, RCN3, RBPMS2, OSBPL5, RGS5, PTN, OXLD1, MPC2, PIK3CD, PLP1, IGF1R, PRDX2, SEC14L3, IFITM3

Column: 12915_2023_1728_MOESM1_ESM.xlsx-TableS1-Unnamed_65
Genes (95): LPCAT2, RIN2, LDHA, NCF1, GSTA3, MERTK, PLEC, PIP5K1B, GALNT13, NINJ1, TLR4, RGS5, SOCS3, RASD1, SEMA3D, EGLN3, IGFBP3, EMCN, FAM181B, RNASE4, CD59, ITGA3, PROM1, GAMT, KCNMB2, RPRM, G0S2, OTX2, RGCC, BLNK, SEMA3B, GRIA1, OTUB2, LAMP3, RHD, F2R, HSPB7, CFAP126, TENT5C, DBI, HBG1, ITGA8, ITGA4, HLA-DRA, MMP11, SLC30A8, GHR, CAT, FCGR3A, RYR2, ADAM19, PDX1, APLN, UQCR11, FGA, KRT78, SLC40A1, ENG, MMP13, CRIP1, PSMA2, EPS8, GIMAP6, MPEG1, CCDC112, ELAPOR1, IFIT3, SLC16A9, NAP1L1, VDR, SYT16, NUDT19, GRB14, DZANK1, SP8, PILRA, ITPR2, PLTP, KIT, LAMP1, MLF1, EFHD2, NF2, MSRA, NOS3, PRTN3, PHLDA1, FXYD2, TTBK2, RNF10, RASSF9, ICAM1, NAA20, KRT1, EMP1

Column: 12915_2023_1728_MOESM1_ESM.xlsx-TableS1-Unnamed_66
Genes (91): MYL7, GCHFR, DIPK1B, SP9, GRIA2, ZBTB7A, PMP22, TUB, EMP1, NDRG1, CD44, PNRC1, F13A1, IL10, PROCR, NKX6-1, LRP1, CD37, PLAC8, SEMA3E, GAPDH, TM6SF1, NLRP3, P4HA1, COL25A1, KCNT2, JAML, ANPEP, FA2H, KCTD16, RPRM, NAAA, IDH2, KYNU, IVL, RRAD, MET, LRP8, HLA-DRB1, RBPMS, KITLG, PTPRK, SOX9, RSAD2, AGXT2, FGL1, MORN5, FGB, RNH1, GAL, PIGR, FAM13A, SULF1, SEMA5A, PSTPIP1, PRTN3, ICAM1, INAFM2, P2RY1, SECISBP2L, RABAC1, CFAP299, THEM4, ITGA4, GMFG, MRC1, S100A6, GNAS, MT3, HSPA8, EID2, CCDC167, GZMH, LGMN, PIGV, DBN1, LEFTY2, KIF15, LDHB, EMX2, GRIA4, ENG, GALNT14, STARD5, RGS2, TLR9, ENTPD1, EPAS1, CUBN, NPDC1, USE1

Column: 12915_2023_1728_MOESM1_ESM.xlsx-TableS1-Unnamed_67
Genes (93): AP1S3, S100A8, PTGDR2, MYO1D, PIK3IP1, RPS27L, RAI14, RABAC1, LAMP5, SMARCA1, TXNDC11, EOMES, KHDRBS3, HLA-DRB5, PABPC4, TACC3, POU3F1, IDH1, SAT1, GPIHBP1, NOD1, PDK3, FGFR4, STAB1, POP4, GCNT1, LEFTY2, ALCAM, MS4A7, NDUFA5, PDCD5, WASHC1, FABP4, ID2, PSTPIP1, PTK2B, LILRB4, CYB5B, PTGS2, ELMO1, TMEM163, KIF20B, DDIT4, NPL, SEMA5B, PROCR, RARRES2, ERG, PAPSS1, MYCBP, ANPEP, GAS6, CASP3, IL10, GPC3, LEF1, CD33, OGT, RGS5, WRN, GALNTL6, FBLN2, LEPR, L3MBTL2, GALNT7, KRT18, CFAP43, LIFR, EPAS1, TIMD4, ROBO1, RRAD, NAPSA, ALDH3A1, CCDC22, PPME1, LDHA, LTC4S, GRIA4, FSTL1, NLRP3, TNNI1, ENG, ENTREP1, SEC24D, SRR, ISG15, PDE2A, GRIN2B, SORD, GBP1, VEZT, MAP1LC3B

Column: 12915_2023_1728_MOESM1_ESM.xlsx-TableS1-Unnamed_68
Genes (95): DDR1, GNAO1, FMOD, GRIK2, GGACT, SEC24D, EML5, TRIM32, ERC2, LDHB, IRAG2, RAPGEF6, VIP, LY86, MAPK3, TLR4, SPARC, ESM1, S100A9, PDGFA, GPX4, GRIN3A, GPC3, EPAS1, SERPINE2, LY6S, VASP, RGS2, STAB2, GJB1, JAM3, RHOJ, SERPINF1, FXYD2, TOX2, ID3, MIA, GC, IL3RA, ASS1, PPT1, ERG, NTPCR, IL10, FAM167B, LIN28A, OAS3, OLR1, LAMA1, NCS1, PALLD, CFAP44, PIR, FGG, SH3BGR, CD33, CYB5R3, PEBP1, CD38, FAM32A, GSG1, GGH, GNL3, PRDX5, GRAP, PDGFRA, PCNA, S100A6, FCGR1A, FBXW7, KIF23, ATP5MC1, SERINC5, KIAA1217, PDZD4, PPP1R14B, NOD2, IFI27, SOD3, MAFB, LSP1, JPT1, KIF15, NDUFA6, SYNE1, RNASE4, CCDC28B, BTLA, NFKBIA, LIMCH1, RPL23A, IL4R, NKG7, PTGS2, MYO1E

Column: 12915_2023_1728_MOESM1_ESM.xlsx-TableS1-Unnamed_69
Genes (91): CCDC77, GLIPR1, TLR9, FCGR1A, SH3BGR, GPT2, CD74, HP, SERPING1, SLC38A11, IL3RA, GM2A, PRX, SAE1, HASPIN, MPC1, CFAP46, NPNT, PRSS8, LPL, EN1, SH3BP4, HLX, PIEZO1, PDPN, HNF4A, S100A4, CA1, S100A6, SPOCK2, MCM6, SLC25A37, TTLL1, FLYWCH1, PERP, LIN28A, GUK1, IL10, ESAM, STRN3, GRM3, ENO3, SRPX, PAX6, ESM1, P2RY6, NPC2, ERG, SERPINB6, KIF20B, LHX9, MAF, VSTM2L, GOLGA7B, GLRX, RAPH1, IGF1, DDX24, MYOC, FGL1, SEMA3C, ETS1, KLK1, GSTM5, OSM, PDAP1, LGALS1, IGFBP7, ADGRG5, ALOX5, PRPF6, KIAA1217, MEIG1, H3-3B, NHLRC4, REXO2, PPT1, RPL10, FBXO22, SYNM, KIRREL3, SMAP2, SIX1, INSYN2A, PECAM1, PILRA, IL1B, LYN, GLCE, NDUFB6, JAM3

Column: 12915_2023_1728_MOESM1_ESM.xlsx-TableS1-Unnamed_70
Genes (96): RPL37, GRAMD2A, IL1B, NME4, PGM1, PARP14, MAP1LC3A, YDJC, TCF12, MS4A6A, EXOC3L1, S100A8, SERPING1, SMOC1, HLX, LILRB4, FABP5, TNNT1, PDE4DIP, PRDX2, MAFB, OXCT1, MDH2, MGP, SH3PXD2A, IFIT1B, RPL11, CD200, GOLT1A, TNF, SDHB, EOMES, PIGY, RASA4, PKP4, GTSF1, RFESD, S100A4, SKAP2, TSHZ1, IL1RN, NME5, HAPLN1, SH3D19, HAMP, GSN, MMP28, PLAUR, CFAP54, DIPK1B, MIF, NR4A1, ZDHHC2, RXRG, SERPINH1, ETS1, SCD, LRP1B, NKX3-1, HEPACAM, FDFT1, GNAS, CA2, SLC38A11, IDH1, KLK10, SLC25A39, OCSTAMP, KIF23, PECAM1, GSTT4, GLRX2, GPR37, PTGES, MCAM, SGMS1, CEBPA, FMO1, HEY1, LAMA2, GPR68, ESM1, NEBL, TNNI3, IVNS1ABP, DMPK, PRR14, FOXA1, TEAD1, PET100, GLDN, IGF2, SGK1, PALLD, FCGR3A, CD40

Column: 12915_2023_1728_MOESM1_ESM.xlsx-TableS1-Unnamed_71
Genes (93): IL1RN, TNNT2, GTSF1, HOPX, SMTN, CIMAP1B, GABARAPL2, F8, GLIS1, S100A8, THSD1, ACKR1, MB, PHLDB2, ICA1, ME2, RPL14, FLRT3, GSTA4, ETS1, MEIS2, MUC1, NLRP3, SHPK, FOXA2, AMH, MCOLN3, PAH, IGFBP3, GSTA2, CD47, SMOC1, PFN1, FGD2, MMP9, S100B, KRT18, PLA2G4C, GMNN, OLFML1, IL32, FKBP3, IGFBPL1, TUBB3, SERINC3, S100A9, MKRN1, NR1I3, RPL37A, PWWP2B, PSMC1, PFDN1, SLC1A1, CD33, KLK3, KLK1, MXD1, TEX264, HBEGF, PLEKHG5, FABP6, LDB2, SLC16A1, DNAJC18, PTGDS, HAPLN2, LRRC4C, TREM1, EXOC3L1, GUCA2A, TRIL, NKX3-1, SLPI, PLBD1, PDX1, PILRA, SPARC, RHOT1, IFITM1, AP3B1, FRRS1L, ETV1, LIPH, ACTC1, IGLL1, RASA4B, CFAP61, APOE, TENT5C, GXYLT2, CD244, SLC4A1, ITGAL

Column: 12915_2023_1728_MOESM1_ESM.xlsx-TableS1-Unnamed_72
Genes (91): KIT, MAF, PHB1, TIMP2, HCN3, PRTN3, THSD1, SELL, CD5, PLG, CHI3L1, CFAP65, FLT1, PCBD1, LGR5, PLVAP, MACC1, TRAPPC11, IFITM3, FSD1, F8, MERTK, ICAM2, PDZK1, CD34, SMTN, GSTM1, IRAG2, APLNR, HGD, S100A9, TYROBP, KRT1, RAB43, EVX1, VLDLR, LY6H, CPT1A, KRT7, IGFBP5, EXOC3L1, GNAI1, MIF, RASGRF1, PACRG, KLHDC4, FKBP11, SLC35F1, SCN7A, ITGAL, NCOR2, PTOV1, FABP4, IGLL1, SKP1, HMGN1, SNCA, MUC4, MDH1, RAB25, FGL2, MRO, PIK3R1, FOXA3, SNCG, CYP2W1, CTSH, HMGB4, OLFML2B, NPR1, MRPL15, RPIA, KCTD14, H1-7, LDB1, GABBR2, ITGB1, SLC22A8, DPYSL2, HIP1, HEPACAM2, PLIN2, FNIP2, RPL18A, MEIS1, CD63, SLC16A9, NAAA, VIM, PF4, KLK10

Column: 12915_2023_1728_MOESM1_ESM.xlsx-TableS1-Unnamed_73
Genes (90): PHB2, MSI1, MIF, CR1, EGR1, PAIP2, F8, RPL26, MANSC1, MAT1A, HEY1, DPYSL5, IL2RG, CD74, GABRA1, IL21R, RNF39, OSCAR, VDR, OSGIN1, TSPAN7, SNCG, HMOX1, KLHDC4, PTAFR, RAB3B, ARHGAP26, TM4SF1, FLT4, GSTM3, HSP90B1, FAM81A, S100A16, FGR, SLC75A1, KSR2, MUC5B, PCK1, KRT13, PSTPIP1, PLAAT5, PIM1, FST, SLC40A1, CHEK2, GSTM2, SLC9A9, WT1, HIPK2, SEMA3B, MAML3, KLK3, SH3BGRL3, SERPINB1, SLC12A2, RBP4, LHX9, ITIH3, SOD3, FLRT2, SLC5A1, NPR3, MME, MT1A, FUT9, MRPL45, LINGO2, FAM167B, APCDD1L, KPNA2, HES1, FABP4, WDR17, SEC61A1, SELL, SLC25A12, SESTD1, FTL, IL1R1, PID1, PITX2, GPX7, PGR, RAD50, NCOR2, PODXL, MAP1LC3B, H2AB1, IGFBP7, LYZ

Column: 12915_2023_1728_MOESM1_ESM.xlsx-TableS1-Unnamed_74
Genes (93): HEXB, KPNA2, DMD, SNX22, NF2, F8, TNC, HPCAL1, CLOCK, MRPL34, FAM167B, RNF130, MARCO, RAB20, PDZK1, FMNL1, GPR155, PTGS2, MPEG1, PPT1, PLOD2, GABRG2, LDHA, HAO2, SLC25A39, ITK, G0S2, CROCC, MLF1, USHBP1, WNT3, JCHAIN, PHF5A, SHE, RPL32, INHA, LRRTM4, SPEG, SPCS3, SERPINB1, IL21R, MBD6, PIGR, S100A6, FGD5, IQGAP2, MEGF10, SLC26A3, FCN2, DRAP1, KRT1, ID3, KIFBP, PPM1F, APLP2, SYNGR2, CIMAP3, SOD3, HSBP1, NFKBIA, P2RX4, GDE1, FBXO11, PLBD1, EGR1, NTNG1, SLC7A1, KMO, POMC, HSD11B1, KRT14, THBS1, GDF5, SOX2, RAF1, CLDN1, FABP4, IFITM10, RPL9, MGAT5, MAPT, RNF181, LAPTM5, ITGA2, UBD, SOSTDC1, ZBED4, GTF3A, GUCA2B, MT1B, ICAM2, TNFRSF18, SLC1A5

Column: 12915_2023_1728_MOESM1_ESM.xlsx-TableS1-Unnamed_75
Genes (93): ISG20, USP48, JCHAIN, P2RX5, ROBO2, LGALS3, IGLL1, PLTP, MECOM, HDDC3, NES, DRG1, CFLAR, GPX8, LAPTM5, KRT13, H2AZ1, PIH1D2, RHOF, GAD1, FBXW11, CLDN3, MS4A7, HMGB4, MARCKSL1, SLC5A5, FTL, GNL3L, SH3GL3, CD55, PRCP, SOX10, OPTN, METRN, G6PC1, PMM1, RASSF4, HYDIN, CYP3A5, FAM167B, MYO1F, SKP1, NR2F2, PDZK1IP1, MRPL42, HSPB9, SERPINF2, INHBA, FCN3, FPR1, ITGA6, SLC1A5, CRYGN, SPIB, FHL2, RPL3, MBTPS1, SNX20, FGD5, RPL37, MT1E, SOX18, SPON2, CD38, SLC26A8, PLD4, HP, NOTCH2, RAB7B, HMX2, SPEG, IER2, JOSD2, P2RY10, LXN, KLHL6, SLC7A5, POLR2I, KRT15, KLKB1, GDI2, PTTG1, THRB, FCN2, MEIS2, SNX25, PLPP3, HMGCS1, ST6GALNAC3, UPK3B, MS4A6A, PDXK, MYH14

Column: 12915_2023_1728_MOESM1_ESM.xlsx-TableS1-Unnamed_76
Genes (87): HPD, PLEKHB1, PECR, FUT4, CMTM8, KRT14, SUSD2, PNISR, RPL4, RBPJ, FCHSD2, DHCR24, GRM8, CD4, MGST3, PTPRB, NAV3, GHSR, MGAT4C, HMGCS2, SORL1, RRAGB, KIF26B, KCNH8, DYNLL1, MECOM, BDNF, KCNE3, NHERF2, SNX20, MT1F, PROS1, SNCAIP, MCPH1, NCOR1, PLPP3, FCN2, SPINT2, IGFBP3, TMCC2, SPON2, KLHL6, GLIPR1, SLC2A12, GDPD1, GC, EAF2, AQP1, HOOK3, STMN1, NCAM1, PARD6G, ATP2A3, KRT16, NR1H2, MKRN1, WIPF1, PARD3B, HOOK1, RPL37A, IER3, SLC12A3, FHL2, NRXN3, KISS1, S100A4, RAB30, MYBPC3, POLR2J, RIOK3, SSPN, VIM, DNAI3, CTNNAL1, PLTP, LAIR1, FCN3, HAAO, JUP, CHD3, NACA, PPIF, HHLA2, SPI1, RNF144B, LGALS3, LTB

Column: 12915_2023_1728_MOESM1_ESM.xlsx-TableS1-Unnamed_77
Genes (89): GATA6, MT1G, NXF3, COX6A2, NCF1, RPLP1, RGS10, MECOM, SLC19A3, FGF12, SRGN, GEMIN5, NEXN, LAIR1, HPRT1, SORL1, IRAG2, PTPRC, SALL2, MLLT11, TSPAN33, FCN3, ZBTB46, HOMER2, POPDC3, RPL10, RPS19, ST6GALNAC5, MDFIC, PPIL6, SSPN, ENPP3, TAGLN, DRC3, RASIP1, CSPG4, KCNIP3, KNCN, CXCR4, MYH10, POLR2L, NOTCH3, HSPD1, RNF115, PPIC, CD40, TBC1D16, PLAAT5, PTK2B, NUCLEOLIN, DHRS1, CD69, RPS15A, ALDH3A1, IFI30, PHYH, MYBPC1, IL21R, RAB3D, PKIB, SMC6, ADGRF5, ID2, VWF, NEUROD1, KRT15, CCBE1, CHMP1A, TCEAL9, NTSR2, KRT19, PLCE1, PSAP, GRXCR2, MYH6, CTNNAL1, FLI1, FHL2, NDUFA10, MCEMP1, S100A6, IER3IP1, SUCLA2, SOX6, SLCO1C1, SEPTIN6, GCK, PENK, S100A9
